Source: Rummagene, which extracts columns of genes from supplementary tables. Genes are given as human symbols even where the study used another organism, and not in the table's order.

Genes (5): NRF1, SLC7A11, PPARGC1A, PPARG, BACH1
Column: oncotarget-14-28540.nxml--Unnamed_0
Caption: primary tumor or to the target site. Likewise, SLC7A11 (see below) is often overexpressed (**Table 1**)  Gene expression pertinent to mitochondrial biogenesis in human metastases recorded in GEOGene symbolSLC7A11PPARGPPARGC1ANRF1BACH1

Paper: PMC10691814
